Source: Rummagene, which extracts columns of genes from supplementary tables. Genes are given as human symbols even where the study used another organism, and not in the table's order.

Genes (22): ABL2 AGPS APBB2 ARPC1B BIRC5 BTG2 CENPL DIO2 ENAH GNB5 IL11 IL1RN MMP24 NEDD4L PEDS1-UBE2V1 PRKCB RAB37 RFC3 SLCO3A1 STK24 VCAN WT1
Column: DataSheet_1.docx-0-mRNA
Caption: respectively constructed circRNA-miRNA-mRNA and (circRNA, lncRNA)-miRNA regulatory networks ( Figures 2A , B ; **Supplementary Tables 1**)  Click here for additional data file

Genes (18): ABL2 AK4 CCNE1 CEP85L ENC1 GREM2 HIP1 KCNMB2 NANP ONECUT2 PDE4B PRKCB PRR5L QKI RBMS2 SLC22A23 SLC2A2 TPBG
Column: DataSheet_1.docx-0-mRNA_1
Caption: respectively constructed circRNA-miRNA-mRNA and (circRNA, lncRNA)-miRNA regulatory networks ( Figures 2A , B ; **Supplementary Tables 1**)  Click here for additional data file

Genes (16): AK4 CAMK2A CD83 CDCA8 CEP85L CYP26B1 DPP6 ENAH ENPP5 FAR2 GM2A ONECUT2 PDGFRB RBM41 SOX11 SUCNR1
Column: DataSheet_1.docx-0-mRNA_2
Caption: respectively constructed circRNA-miRNA-mRNA and (circRNA, lncRNA)-miRNA regulatory networks ( Figures 2A , B ; **Supplementary Tables 1**)  Click here for additional data file

Genes (13): ABTB3 ANXA2 CENPF CKAP2L ENTPD6 GFRA1 GHR HAPLN3 LRP8 MYB PDE1C PDE8B PLXDC2
Column: DataSheet_1.docx-0-mRNA_3
Caption: respectively constructed circRNA-miRNA-mRNA and (circRNA, lncRNA)-miRNA regulatory networks ( Figures 2A , B ; **Supplementary Tables 1**)  Click here for additional data file

Genes (12): CCPG1 F2RL2 GALNT7 GREM2 HSF5 ISL1 NUAK2 PLXDC2 RCAN2 SDR9C7 TFCP2L1 TMEM26
Column: DataSheet_1.docx-0-mRNA_4
Caption: respectively constructed circRNA-miRNA-mRNA and (circRNA, lncRNA)-miRNA regulatory networks ( Figures 2A , B ; **Supplementary Tables 1**)  Click here for additional data file

Genes (10): CNTNAP2 DBT FA2H HMGCS2 MAL NCAM1 NRG1 ONECUT2 PDE1C RASSF2
Column: DataSheet_1.docx-0-mRNA_5
Caption: respectively constructed circRNA-miRNA-mRNA and (circRNA, lncRNA)-miRNA regulatory networks ( Figures 2A , B ; **Supplementary Tables 1**)  Click here for additional data file

Genes (5): AK4 CCDC121 ENTPD5 PLAC8 SMIM14
Column: DataSheet_1.docx-0-mRNA_6
Caption: respectively constructed circRNA-miRNA-mRNA and (circRNA, lncRNA)-miRNA regulatory networks ( Figures 2A , B ; **Supplementary Tables 1**)  Click here for additional data file

Paper: PMC9723231
